Source: Rummagene, which extracts columns of genes from supplementary tables. Genes are given as human symbols even where the study used another organism, and not in the table's order.

Genes (7): ARL6IP1, CDK19, DDX6, S1PR2, STARD13, TP63, USP32
Column: 12890_2021_1568_MOESM5_ESM.xlsx-Sheet1-Genesymbol
Caption: was consulted and seven mRNAs that might bind to miR-301b-3p was presented (Additional file **5**)  Additional file 5. After online search of miRWalk database, 7 mRNAs were predicted to be able to bind to miR-301b-3p

Paper: PMC8287768
